Paper: PMC11798872
Gene lists read by software from the paper's tables and supplementary files (Rummagene). Names were converted to human gene symbols, whatever the organism studied; row order is not kept.

Column: JCMM-29-e70411-s001.xlsx-Table_S2-Supplementary_Table_S2_Marker_genes_for_major_cell_types
Genes (121): LTB C1QC PLVAP THY1 CLU CCL3 EMCN HSPB1 A2M PTPRC RGS5 CSTA SFRP2 MYL9 CPA3 TIMP1 TAGLN CTSK RHCG RGS2 IL1B CD79A HLA-DRB1 IL32 FN1 CTSG HLA-DQA1 JCHAIN SFN FCGR3B TPM2 LY6D SPRR3 TPM1 PECAM1 TYROBP CD74 CXCL8 CXCR4 DERL3 COL6A2 KIT RAMP2 RNASE1 BANK1 KRT15 FAM162B LTC4S CST3 TACSTD2 CSTB CALD1 KRT4 PLEK MZB1 SPARC RGS1 PERP MNDA CD3D FCER1A NCOR2 CXCL14 KRT13 DCN MS4A1 C1QB NAMPT COL6A1 HLA-DPB1 IGFBP7 COL1A2 C1QA CD37 ACTA2 ENG COL6A3 GATA2 BCL2A1 LGALS1 MS4A2 COXFA4L2 LYZ KRT5 SLC18A2 G0S2 HLA-DRA GNG11 SOX18 CD83 FPR1 ACKR1 TPSB2 HLA-DQB1 NKG7 IFITM2 CCL4 CD69 TPSAB1 LUM HLA-DRB5 CD2 GZMA HPGDS COL4A2 SPARCL1 PI3 MFAP4 TNFAIP6 RHEX CD52 CSF3R COL3A1 POSTN VWA5A COL1A1 HLA-DPA1 COL4A1 AQP1 MAL CCL5

Column: JCMM-29-e70411-s001.xlsx-Table_S3-Supplementary_Table_S3_Marker_genes_for_epithelial_cell_subclusters
Genes (60): SPRR2A SPINK7 CDC20 SERPINE2 H2AZ1 RRM2 SPRR3 GEM MUC21 TSLP LY6D TOP2A CCNB1 ECM1 CRCT1 LYPD3 CNFN AQP3 PTTG1 KRT6B DSC2 TSC22D1 SPRR1A CENPF TUBB MKI67 KRT6A CSTB STMN1 CCL2 CXCL2 IL1R2 COL17A1 TXN S100A9 CXCL14 NR4A1 UBE2C ATF3 TUBA1B ZFP36L2 CRABP2 MAL CLDN4 DSP SERPINB3 DSG3 IFITM3 CALML3 CRNN GBP6 DST HMGB2 H4C3 SPRR2D KRT15 KPNA2 LCN2 SPRR2E KRT6C

Column: JCMM-29-e70411-s001.xlsx-Table_S4-Supplementary_Table_S4_Marker_genes_for_DFSC_2_cell_subclusters
Genes (45): KRT5 ERO1A MT2A GJB2 RPS6 SPRR1A MT1G FTH1 COXFA4L3 SPINK7 LCN2 CRABP2 ECM1 FABP5 NFKBIA RPS19 RPS2 AREG CLIC3 ANXA1 AQP3 SLURP1 ANXA3 CCL20 ADIRF KRT78 PTMA CD24 CRISP3 KRT6C KRT6B EREG CRIP2 SPRR2D PHLDA2 NUCB2 S100A2 LY6D CALML3 CRCT1 PSCA TXN IGFL1 SPRR2E KRT14

Column: JCMM-29-e70411-s001.xlsx-Table_S5-Supplementary_Table_S5_Marker_genes_for_Fibroblast_cell_subclusters
Genes (45): HSPB1 S100A8 HTRA1 C7 POSTN S100A2 SFN S100A9 GSN CXCL13 CTHRC1 MMP13 CSTB SPARCL1 LRRC17 ADH1B PLAC9 KRT13 SPRR3 TXN APOD TGFBI RGCC A2M CYTL1 FN1 RGS5 CSTA SFRP2 ABCA8 MGP SOD3 KRT6C MMP11 WNT2 CFD KRT6A COL6A5 KRT6B RHCG COL1A1 KRT4 C3 MDK COL1A2
